Gene lists read by software from the paper's tables and supplementary files (Rummagene). Names were converted to human gene symbols, whatever the organism studied; row order is not kept.

Genes (28): TOX ENTPD1 SNAP47 CTLA4 MYO7A LAYN WARS1 VHL CD38 CREM LAG3 BTLA FOXP1 BATF PARK7 CD244 MYO1E TBX21 NR4A3 CXCL13 NR4A1 EOMES PHLDA1 TIGIT PRDM1 NR4A2 PDCD1 HAVCR2
Column: Table1.xlsx-Sheet1-Supplementray_Table_1_Signature_gene_lists_used_in_this_study

Genes (8): CD8A PRF1 GZMB CD8B GZMH GZMK GZMA GZMM
Column: Table1.xlsx-Sheet1-Unnamed_1

Genes (18): LAG3 BTLA CD70 NT5E CTLA4 TNFRSF4 TNFRSF9 LAYN IL2RA ICOS TGFB1 FOXP3 TNFRSF18 TIGIT IKZF2 ENTPD1 IL10 LGALS1
Column: Table1.xlsx-Sheet1-Unnamed_2

Genes (13): CCR7 IL1B KYNU IL1A IDO1 CXCL11 IRF1 CD40 CCL5 CXCL9 CXCL10 IRF5 IL6
Column: Table1.xlsx-Sheet1-Unnamed_3

Genes (33): MARCO IL10 FN1 IL4R CCL22 IRF4 TGFB1 CTSD MMP19 FASLG MMP9 VEGFD CCL24 TNFSF12 VEGFB EGF CSF1R CCL20 TNFSF8 TGFB3 MMP14 CCL17 VEGFA CTSB CCL13 CD163 LYVE1 TGFB2 CCL18 CLEC7A VEGFC CCL4 CD200R1
Column: Table1.xlsx-Sheet1-Unnamed_4

Paper: PMC12279891
